Source: Rummagene, which extracts columns of genes from supplementary tables. Genes are given as human symbols even where the study used another organism, and not in the table's order.

Genes (6): BAG6, C6orf47, CLIC1, GPANK1, MSH5, PRB3
Column: 1471-2164-11-551.nxml--One-step
Caption: A final linkage map of 59**1**  Statistics of the maps constructed using One-step and Two-step methodsGroupG1G2G3G4G5G6G7G8Total/average

Paper: PMC3091700
